Source: Rummagene, which extracts columns of genes from supplementary tables. Genes are given as human symbols even where the study used another organism, and not in the table's order.

Genes (5): BMP2 EIF3H LAMA5 MED13L SLC8A1
Column: v1.xml-Table_3-Gene_locusa

Paper: PMC3257356
